Gene lists read by software from the paper's tables and supplementary files (Rummagene). Names were converted to human gene symbols, whatever the organism studied; row order is not kept.

Genes (10): STON1, EDIL3, SCUBE3, PRICKLE1, ACSL3, PSD4, KCTD12, PGM2L1, GAPDH, ABI3BP
Column: 41389_2020_Article_252.nxml--Genes
Caption: associated with gliomas using CN-3, Affymetrix gene microarray analysis was carried out between untreated U**2**  The primers of 10 genesGAPDHPGM2L1EDIL3SCUBE3KCTD12ACSL3STON1ABI3BPPRICKLE1PSD4

Paper: PMC7411020
